Paper: PMC5845714
Source: Rummagene, which extracts columns of genes from supplementary tables. Genes are given as human symbols even where the study used another organism, and not in the table's order.

Column: Table_3.DOCX-0-S3_Table_Differential_expression_between_best-responders_before_and_after_medication_1
Caption: Click here for additional data file
Genes (163): SLC29A1, C1QB, CHIT1, SNCA, SLC25A39, MSR1, CPT1A, SERPINB10, VSIG4, OR2W3, SIGLEC1, LGR6, OLR1, CACNG8, ERG, JCHAIN, TCN1, DEFA1, SERPING1, HRH4, IFIT3, CEACAM8, ALAS2, C2, PLVAP, H2BC18, IMMP2L, UGT2B28, SEMA6B, HBG1, SLFN13, BCL2L15, RNASE4, PCDH1, GRIK4, RUNDC3A, CA6, MINAR1, IDO1, S100A8, OLFM4, SIGLEC8, ABO, HBD, SCML1, PRSS41, PRRT4, RAP1GAP, NPR3, CRISP2, SLC4A1, COL3A1, UGT2B11, TRIM10, SLC16A14, MS4A3, SPON2, IFIT1B, VASN, IFI30, PCOLCE2, KRT1, IFITM2, DYNLT5, DEFA4, MAFB, ASGR1, PRSS33, HMOX1, HES4, TNS1, HTRA3, MARCO, IFITM3, BASP1, TRIM58, TMEM63C, AZU1, DMTN, FLT3, KLRF1, ST14, BHLHE41, BCL2L1, FCGR1A, EGR1, CENPK, ADAMTS2, MARVELD1, SHISA4, DACT1, ABCA13, TNFRSF17, PDK4, SELENBP1, SDC3, RNASE3, GLDC, TXNDC5, S100A9, LTF, CEBPE, RNF182, TARM1, COL1A2, DEFA1B, DGKK, MCEMP1, COL1A1, PRTN3, CEACAM6, C3AR1, RRM2, SMPD3, IL5RA, OLIG2, CDC20, CA1, LRRN3, BPI, SPNS3, SDC1, CD24, CRISP3, C1QC, RSAD2, UBL5, BICDL2, INHBA, KLK1, DERL3, FPR3, CTSG, TNFRSF13B, ELANE, IFIT1, ISG15, C1QA, CCR3, CLDN18, KREMEN1, MMP23B, MPO, NME8, ALOX15, TCN2, OAS1, ACSM1, COL17A1, TRPC6, MYOF, RAB44, LCN2, MMP8, IGLL5, BATF2, IKZF2, DEFA3, EPB42, CAMP, CLDND2, MZB1, MYOM2

Column: Table_2.DOCX-0-S2_Table_Differential_expression_between_best-responders_and_worst-responders_after_3_months_of_antipsychotic_medication_1
Caption: Click here for additional data file
Genes (198): AQP9, DEFA4, TBC1D16, INHBA, APOBEC3A_B, IL1R2, CRIP2, YPEL4, ADAMTS2, PROK2, SIGLEC1, FMN1, GLDC, INSC, SLC4A10, GZMH, PRTN3, SIGLEC11, ABCA13, RNF17, MGAM, E2F2, TCL1B, CYSTM1, SLC26A8, CPA6, COL6A1, CTXN2, RNASE3, SULT1E1, SELENBP1, DEFA1, KLRC3, IFIT1, PNMA8A, CBS, ADGRG7, DYRK3, CSMD1, ARL17B, IFIT2, RSAD2, TNNT1, MYCBPAP, DEFA1B, SCGB3A1, CADM2, S100B, BEST3, MDGA1, ARRDC4, SERPING1, TNFRSF17, SPTA1, CAMP, GSTT1, ZFHX4, PAX8, THBS1, ELANE, VNN1, ALAS2, SLC14A1, FASLG, NCAPG2, RPS26, HES4, LIAT1, VASH1, COL17A1, MPO, AP3B2, C4BPA, IFI6, HBD, ART4, SCGB3A2, ARHGEF37, DLG2, OR2W3, SLC2A1, CCL23, COL5A3, HEMGN, APOBEC3A, TPO, JCHAIN, PRAME, TRIM58, RAP1GAP, PDGFRB, ART3, RETN, SCART1, CMPK2, UTS2, CXCL10, CYP26B1, MX1, OLR1, RAVER2, LTF, SLC6A8, CLIC2, FCGR3B, ATOH8, BPI, MACROD2, HEPACAM2, RNF182, TENT5C, MZB1, HTRA3, NEBL, AZU1, IFI44L, FCRL5, UGT2B17, KRT72, DSP, DEFA3, ARHGEF17, SNCA, OAS3, TGM3, MMP9, HP, CLEC11A, IGLL5, NRG1, MYOM2, PF4V1, LCN2, ACSL1, PI3, KREMEN1, BTNL3, SLC9A3, OPLAH, GYPA, CEACAM6, CREB5, KCNJ15, ANK2, GALNT5, TUBB2A, SLCO5A1, LCN8, MMP8, ERG, CD24, UPB1, CRISP3, DLC1, CFAP95, CLEC4F, NUAK2, OASL, PCOLCE2, CEACAM8, CTSG, LRRC37A, HCAR3, PLSCR1, OLFM4, BATF2, TXNDC5, HIP1, UPK3A, IFI44, IFIT3, KRT1, SLC22A16, ARG1, CLEC12A, GLYATL3, RAB17, RORC, FHDC1, SOX6, ISG15, ARL17A, DHFR, HFM1, TCN1, ARL4A, BCL6, LOC391322, KLRC1, PDGFD, ADGRG1, IFITM3, GSTM1, HERC5, OTX1, TMCC2, CA1, S100P

Column: Table_4.DOCX-0-S4_Table_Differential_expression_between_worst-responders_before_and_after_medication_1
Caption: Click here for additional data file
Genes (19): DLG2, DHFR, IDO1, SPACA3, HFM1, IGFBP5, OTOF, ALOX15, ALAS2, SIGLEC1, ADAMTS2, IFI27, SLCO5A1, C1QC, ANKRD30BL, HBG1, DAAM2, RNF182, PDE3A

Column: Table_5.DOCX-0-S5_Table_The_30_genes_with_the_highest_predictive_power
Caption: Click here for additional data file
Genes (27): HMOX1, BTNL3, PF4V1, NTNG2, FMN1, ANK2, ATOH8, AQP10, DLC1, TMEM63C, SLC22A16, KRT72, LIAT1, DGKK, LIPN, EGFL7, SLC9A3, CXCL8, CRIP2, NLRP2, PTGDS, C4BPA, VWF, SIGLEC1, GSTT1, CENPK, TRIM6
